Paper: PMC8276410
Gene lists read by software from the paper's tables and supplementary files (Rummagene). Names were converted to human gene symbols, whatever the organism studied; row order is not kept.

Column: 12864_2021_Article_7653.nxml--Protein_Name; 12864_2021_Article_7653.nxml--Gene; 12864_2021_7653_MOESM1_ESM.xlsx-Sheet1-gene_symbol
Caption: Bos taurus and Bos indicus (31,691), Hybrid-Bos indicus (34,495), Hybrid-bos taurus (33,570), Bos grunniens (3**2**)  Syntenic relationships of CDK family genes between cattle and the other five speciesCDK1CDK2CDK3CDK4CDK5CDK6CDK7CDK8CDK9CDK10CDK11BCDK12CDK13CDK14CDK15CDK16CDK17CDK18CDK19CDK20CDKL1CDKL2CDKL3CDKL4CDKL5
Genes (25): CDK18 CDK12 CDK2 CDK5 CDK6 CDK9 CDK16 CDK14 CDKL1 CDK1 CDK19 CDK10 CDKL5 CDK4 CDKL2 CDK3 CDK13 CDK11B CDK15 CDK7 CDK20 CDKL3 CDKL4 CDK8 CDK17

Column: 12864_2021_7653_MOESM9_ESM.xls-Sheet1-Gene
Caption: primers of the CDK genes were designed using Primer Premier 5.0 software (Additional file **9**)  Additional file 9. Primers sequences of 25 bovine CDK genes
Genes (26): CDK16 CDK20 CDKL2 CDK13 CDK11B CDKL1 CDK17 CDK7 CDK4 CDK19 CDK10 CDKL5 CDK9 CDK18 CDK5 CDK2 CDK8 CDK15 CDK1 CDKL3 CDKL4 CDK14 CDK6 CDK3 CDK12 GAPDH
